Source: Rummagene, which extracts columns of genes from supplementary tables. Genes are given as human symbols even where the study used another organism, and not in the table's order.

Genes (234): ACP3, ADAP1, ADD2, AGT, AJM1, ANKFN1, ANKRD18A, ANKRD18B, ANXA10, APLP1, ARC, ATP6V0D2, AVPR2, C19orf81, C1orf226, C6orf141, CACNA1E, CACNA1H, CALB2, CAMK1G, CAMK2N2, CBLN1, CCNO, CCR1, CD207, CD22, CD74, CD96, CHRM3, CHST1, CNTNAP3, COL20A1, CPA2, CSAG1, CST7, CYTH4, CYTL1, DDO, DGKG, DLX1, DLX2, DLX3, DLX4, DLX5, DMBX1, DMRT2, DMRTA1, DNASE1L2, DNER, DRD2, DSG2, EEF1A2, ELMO1, ELMOD1, ELOVL7, EMX2, EN1, EN2, ENPP4, EPHX4, EYA1, EYA2, EYA4, FAM133A, FAM241B, FEM1A, FOXA1, FOXL2NB, FOXO6, FSTL5, FYB1, GABRA3, GDNF, GNAO1, GPAT3, GRAP2, GRM8, H1-2, H2AC13, H2AC6, H2BC5, H3C4, H4C8, HLA-DRA, HLA-DRB1, HLA-DRB5, HOXA1, HOXA3, HOXB3, HOXB4, HOXB5, HOXB6, HOXB7, HOXB8, HOXB9, HOXC13, HOXD13, HOXD3, HS6ST2, HTR7, ID3, IDO1, IGFBP2, IGFN1, IHH, IL12RB1, ILDR2, KCNN4, KCNQ3, KLHL4, KRT15, LAPTM5, LHX6, LHX8, LIF, LMX1B, LONRF3, LRATD2, LYPD1, MAGEA12, MAGEA3, MAGEA6, MAGEC1, MAL2, MANEAL, MATK, MCIDAS, MGAM, MNX1, MPZ, MRPL12, NGFR, NKAIN4, NKX6-1, NLRP11, NOS1AP, NPAS1, NPDC1, NPTX2, NPTXR, NRN1, NTSR1, NUP210, OR2W3, OTULINL, P2RX5, P3H2, PADI3, PAK3, PARVG, PAX9, PCDHA1, PCDHA10, PCDHA11, PCDHA12, PCDHA13, PCDHA2, PCDHA3, PCDHAC1, PCDHAC2, PCDHB11, PCDHB12, PCDHB15, PCDHB2, PCDHB5, PCDHB6, PCDHB8, PCDHB9, PCLO, PCSK1N, PDE1C, PIEZO2, PITX2, PLCB4, PLEKHA7, PLEKHS1, PPP1R14C, PRAME, PRKG2, PTPRR, PWWP3B, RAB26, RADIL, RAMP1, RASD2, RASIP1, RORC, SDK2, SELL, SEMA6B, SERPIND1, SH3TC1, SHOC1, SHOX2, SIM2, SLAMF7, SLC16A9, SLC52A3, SLITRK5, SLITRK6, SLPI, SNAP25, SOBP, SP140, SP5, SPATA46, SPP1, ST8SIA4, STON2, SYTL5, TC2N, TDO2, TENM1, TGFA, TMEFF2, TNFSF10, TRABD2B, TREH, TRIM58, TRPM2, TRPM8, TSHZ2, TSPAN7, UNC13D, VAX1, VGF, WNT6, XKR3, ZIC1, ZIC2, ZIC4, ZIC5, ZNF676, ZNF804A
Column: 12964_2022_989_MOESM8_ESM.xlsx-cluster_3-Unnamed_1

Genes (208): ABCC9, ACAN, ACOT4, ACTR3C, ADAMTS10, ADAMTS2, ADAMTS4, ADGRL4, AEBP1, ALDH1A1, ALDH1L2, ALDH2, ALDOC, ALPL, ANGPTL2, ANKEF1, ANKRD65, ARHGEF4, ASPN, BEX1, BHMT2, BNC1, CABCOCO1, CACNA1A, CCDC89, CCND2, CD248, CD40, CD79B, CDH11, CDKL2, CDO1, CES1, CES4A, CFAP300, CH25H, CHDH, CLIP3, CLXN, CNTN3, COL11A1, COL5A2, COL5A3, COX7A1, CPXM2, CSRNP3, CTF1, CTHRC1, CXCL2, CXCL5, CXCL6, DDIT4L, DDX3Y, DEF6, DKK2, DKK3, DMC1, DNALI1, DOCK8, DPP4, DRD1, EDNRA, EFHD1, EFS, EIF1AY, ELAPOR2, EMILIN1, ESPNL, F7, FAT3, FBLN5, FBLN7, FEZ1, FILIP1L, FLT1, FMN2, FMOD, FNDC1, FOXP2, GABBR2, GAL, GALNT15, GALNTL6, GGT5, GJA1, GPAT2, GPC4, GRIA3, GRID1, HEPH, HGF, HSPB2, IFI27, IGDCC4, IGF1, IL36R, IRAK3, IRF6, ITGA4, ITIH5, KBTBD11, KCNJ8, KDM5D, KIT, L1TD1, LOXL4, LRRC61, LRRN3, LRRN4CL, MACROH2A2, MALL, MAMDC2, MCHR1, ME3, MGAT3, MMP1, MRGPRF, MT1M, MX1, NEFH, NKAPL, NKPD1, NLGN4X, NLGN4Y, NMNAT3, NOVA1, NOX4, NPR3, NSUN7, NTF3, NUTM2B, NYNRIN, OMD, OPLAH, PADI2, PAMR1, PARP15, PAX8, PCDHGA10, PDE3A, PEG3, PHYHD1, PIWIL2, PLA2R1, PLIN2, PLPPR4, PLXDC2, PNMA8B, POMC, PPP1R3C, PRELP, PRICKLE2, PRKG1, PRKN, PRPH2, PTGDS, PTGIS, RARRES2, RGMA, RIPK3, ROBO2, RPS4Y1, SALL4, SAMHD1, SERP2, SERPINF1, SERPING1, SFRP4, SGCD, SGIP1, SLC17A9, SLC2A9, SLC35G2, SLC40A1, SLC49A3, SLFN11, SOX11, SPATA18, SPESP1, SSPN, TACSTD2, TCEAL7, TDRP, THBS2, THNSL2, TIMP3, TMEM119, TMEM25, TMEM35A, TMEM47, TNFRSF10A, TNFRSF10D, TNFRSF1B, TRIM22, TRIM61, TSPOAP1, TSPYL5, UCHL1, USP9Y, UTY, VSTM4, WFDC1, XYLT1, ZFY, ZNF154, ZNF492, ZNF662, ZNF711
Column: 12964_2022_989_MOESM8_ESM.xlsx-cluster_4-Unnamed_1

Genes (432): ABCC3, ABHD12, ABLIM3, ABTB3, ACER3, ACTA2, ACTG2, ACTN1, ADAM19, ADAMTS6, ADM, ADORA1, AFP, AGRN, AHNAK, AHNAK2, AKR1C2, AKR1C3, ALCAM, ALDH1A3, ALOX5AP, ALPK2, AMPH, ANGPTL4, ANKRD1, ANKRD13A, ANOS1, ANPEP, ANTXR2, ANXA10, ANXA2, AOX1, APBB1IP, APCDD1L, AR, ARLN, AXL, B2M, B3GALNT1, BASP1, BCAT1, BCL2L1, BCL3, BDNF, BEND6, C12orf75, C1R, C1S, C5orf46, CA9, CAMK2N1, CARD10, CAV1, CAV2, CAVIN1, CCDC80, CCDC9B, CCL2, CCN1, CCN2, CCN4, CD163L1, CD24, CD44, CD70, CDC42EP1, CDH13, CDH4, CDKN1A, CEBPD, CFH, CFI, CHST15, CITED2, CKAP4, CLCF1, CLEC11A, CMBL, CNN2, CNTNAP1, COL13A1, COL18A1, COL1A1, COL4A1, COL4A2, COL4A5, COL5A1, COL6A1, COL6A2, COL7A1, COL8A1, COLEC12, CPA4, CPED1, CPT1C, CPXM1, CRIM1, CRISPLD2, CTSZ, CXCL12, CYB561, CYP26B1, CYP2S1, CYTL1, DDX10, DENND2A, DIO2, DKK1, DNER, DPYD, DPYSL3, DPYSL4, DSE, DSG2, DUXA, DYNLT3, EDIL3, EDN1, EFEMP1, EFEMP2, EFNB2, ELF4, ELL2, ENG, EPAS1, EPHA2, EPHA4, EPSTI1, ERAP2, EVI2B, EXT1, F2R, F2RL1, F3, FAM20C, FAP, FBN1, FBN2, FHL1, FLNA, FLNB, FLNC, FN1, FOXA1, FOXA2, FOXD1, FOXF1, FPR1, FSTL1, FSTL3, FXYD5, FZD2, G0S2, GADD45B, GALNT10, GAS6, GBP1, GCNT1, GFRA1, GLIPR1, GLIS3, GPR37, GPR68, GPRC5A, GPRC5C, H1-0, H1-2, H2AC20, H2AC6, H2BC12, H2BC21, H2BC5, H4C8, HEBP2, HFE, HLA-A, HLA-B, HOXC4, HS3ST3A1, HSPB6, ID1, IFITM1, IGF2R, IGFBP4, IGFBP6, IGFBP7, IL11, IL1B, IL20RB, IL4R, IL6, IL6ST, IRF1, IRS1, IRX3, ITGA11, ITGA2, ITGA3, ITGA5, ITGB1, JUN, JUND, KCNMA1, KCNMB1, KLC1, KLF2, KLHL35, KRT18, KRT80, KRT81, KRT83, LACTB, LAPTM5, LARP6, LDB2, LDOC1, LFNG, LIFR, LIMA1, LIMCH1, LPAR1, LTBP3, LYPD6, LYPD6B, MACROH2A1, MAGEC2, MAP1B, MARCHF4, MECOM, MEIS2, MET, MEX3B, MFF, MGST1, MLLT11, MMD, MMP2, MN1, MPP4, MSMO1, MSRB3, MT1E, MT1G, MUC1, MVP, MXRA5, MYADM, MYH9, MYL12A, MYL9, MYOF, NAAA, NABP1, NCEH1, NCOA7, NDP, NEDD4, NETO2, NFIX, NINJ1, NMU, NNMT, NPTX1, NR2F1, NR2F2, NRP1, NTNG1, OCIAD2, OLR1, OPN3, OSMR, OTULINL, OXTR, P3H2, PAPPA, PARM1, PCDH18, PCED1B, PDE5A, PDGFC, PDGFRB, PDLIM1, PDLIM7, PELO, PHLDB2, PID1, PIEZO2, PIK3IP1, PITPNM1, PITX1, PKIA, PLAAT4, PLAC8, PLAU, PLAUR, PLOD2, PMEPA1, PODXL, PPARG, PPP3CA, PRDM1, PRDM8, PRDX1, PRICKLE1, PRKAG2, PRND, PRNP, PROCR, PRSS23, PTGR1, PTGS2, PTHLH, PTPN14, PTPRF, PTPRK, PXDN, QSOX1, RAB11FIP5, RAB27B, RAC2, RAPH1, RARRES1, RASA1, RASIP1, RASSF1, RCN1, RDH10, RFTN1, RHOBTB3, RHOD, RRAS, RTN1, RUNX2, S1PR3, SAC3D1, SCG2, SDC1, SDC4, SEMA3C, SEMA4B, SERPINB6, SERPINB7, SERPINE1, SH2D4A, SH3BP4, SH3RF2, SLC12A8, SLC14A1, SLC16A2, SLC16A3, SLC27A2, SLC2A6, SLC38A1, SLC39A8, SLC6A9, SLC9D1, SLCO2A1, SLIT2, SMAD3, SMARCA1, SMIM3, SMOX, SNAI2, SNAP25, SOCS5, SOX9, SPA17, SPACA6, SPANXC, SPANXD, SPEG, SPOCK1, SPP1, SRGN, SRPX2, STC2, STMN3, STRA6, SUSD2, SYNC, SYNDIG1, TAGLN, TAGLN2, TAPBPL, TBC1D19, TBC1D2, TBL1X, TBX3, TDRD9, TENM3, TFPI, TFPI2, TGFB1I1, TGFB2, TGFBI, TGFBR2, TGM2, THBS1, THBS3, TLE4, TLN1, TMEM154, TMEM158, TMEM200A, TMSB15A, TNFRSF11B, TNFSF13, TOX2, TPBG, TPM1, TRAM2, TSPAN5, TSPAN9, TUBA4A, TUFT1, TWIST2, TWSG1, TXNIP, UCP2, UNC93B1, VASN, VCAN, VCL, VEGFA, VEGFC, WNT5A, WNT5B, ZNF175, ZNF185, ZNF22, ZSCAN18, ZYX
Column: 12964_2022_989_MOESM3_ESM.xlsx-spot_A_-_MaMel21-Unnamed_1

Genes (334): ABCB9, ABHD2, ABI3BP, ACOX2, ACTR6, ADAMTS9, ADAP1, ADARB1, ADSS1, AGMO, AIF1L, AKAP12, ALG13, AMOT, ANKIB1, ANKRD50, ANTKMT, APOOL, ARHGAP15, ARHGAP4, ARHGDIB, ARHGEF35, ARHGEF6, ART3, ASNS, ATP13A1, BCHE, BGN, BRINP3, BTBD16, C3orf70, C6orf52, CACNA2D4, CADM4, CAMK2D, CAMSAP2, CAND2, CBX2, CCAR2, CD74, CD83, CD96, CDC42EP5, CDH19, CDKN1C, CEMIP, CERT1, CHN1, CLDN11, CLNS1A, CLPSL1, CNIH2, CNST, COBL, COL11A1, COL5A2, COLGALT2, COQ8A, CRIP2, CRYL1, CSAG1, CSRP2, CST2, CT45A5, CTAG2, CTNNBIP1, DCAF7, DCXR, DDR1, DENND6A, DEPDC7, DKK3, DMRT2, DNAJC4, DPY19L4, DYNLL2, EBF3, EFNA1, EHD4, EIF3H, ELAPOR2, EMG1, EMILIN1, ENPP2, ENTPD8, ERO1B, EXOSC4, EXTL1, FABP7, FAM133A, FAM32A, FAM43A, FAM78B, FAM89A, FARSA, FGFR3, FGFRL1, FHDC1, FLRT3, FMN2, FNTB, FOXD2, FREM2, FRMD4A, FST, FZD4, FZD7, GAD1, GAGE7, GAL3ST4, GALC, GALNT5, GAR1, GAS7, GFRA2, GLB1L, GNG7, GPC6, GPX7, GRAMD2B, GSDMD, HAPLN1, HCLS1, HERC2, HHEX, HLA-DMA, HLA-DMB, HLA-DPA1, HLA-DQB1, HLA-DRA, HLA-DRB1, HLA-DRB4, HMBS, HNRNPA3, HOXB7, ICA1, IFI27, IFNGR2, IL13RA2, IL1A, IL24, IMPA2, INAVA, INKA2, IRF7, ISL1, ISYNA1, ITGA10, ITGA6, ITIH5, ITIH6, JAM3, JPH1, KCNG1, KCNN4, KCNS3, KLF9, LAMA4, LAT, LOXL3, LOXL4, LPCAT2, LTB4R2, MAGEA1, MAGEA10, MAGEA11, MAGEA12, MAGEA4, MAGEB2, MAGEB4, MAGED2, MAK16, MAP2, MAP3K7, MARCKSL1, MCAM, MCF2L, MEF2C, MGP, MGST2, MMP1, MMP15, MMP16, MMP3, MRGPRX3, MRGPRX4, MRPL53, MRPS18A, MSI2, MVB12A, MX2, NAA11, NAPRT, NCALD, NCBP2, NDRG4, NES, NGFR, NKX2-5, NLGN4X, NOTUM, NR4A2, NRGN, NUP160, NXT2, OLIG2, OR2W3, OSBPL10, PACSIN3, PAGE2, PAGE2B, PAGE5, PAM, PAOX, PCMTD2, PCOLCE, PDCD2, PDGFA, PEX16, PGAM5, PGLS, PHF14, PITPNC1, PKNOX2, PLCXD1, PLIN2, PLPP2, PMP22, POTEF, PPFIBP1, PPP2R2B, PRICKLE2, PRIM1, PRR3, PSMG3, PTEN, PTPN12, PTPRZ1, PUS3, PXYLP1, PYGB, RAB3IP, RAB7B, RASSF4, RCAN1, REM1, RETREG1, RFTN2, RGS1, RGS16, RMDN1, RNF128, RNF150, RNF175, ROBO4, ROPN1L, RPL8, RPLP2, RPS25, RPS6KA2, S100A4, SCRG1, SEMA3A, SERPINA5, SERTAD4, SH3D19, SH3PXD2A, SHISAL1, SIDT2, SLC22A17, SLC25A22, SLC26A2, SLC33A2, SLC35F1, SLCO4A1, SNRPB2, SNTB1, SOCS2, SORBS2, SOSTDC1, SOX11, SOX2, SOX8, SPRY4, SREBF1, ST3GAL4, ST8SIA5, STING1, STXBP6, SYNM, TAF10, TAFA2, TAFA3, TBC1D4, TBX2, TENT5C, TF, TFAP2C, TFB1M, THNSL2, TIAM2, TIMP3, TM4SF18, TM4SF19, TMEM106C, TMEM171, TMEM47, TMSB4X, TMTC2, TNFRSF10D, TOR1AIP2, TP53TG3, TPD52L1, TPMT, TRAF1, TRAPPC4, TRIM48, TRIM49D2, TRIM51, TRIM9, TSPAN13, TWIST1, UCHL5, UGT2B11, UGT2B7, UGT8, USE1, VARS1, VCX, VCX3A, VSNL1, ZCCHC24, ZNF696, ZNF814
Column: 12964_2022_989_MOESM3_ESM.xlsx-spot_B_-_MaMel19-Unnamed_1

Genes (455): A2M, ABCD1, ACO2, ACOT7, ACP5, ACSL3, ADAM23, ADCY1, ADGRG1, AGTRAP, AK2, ALDH1A1, ALX1, ANKRD28, ANKRD6, ANKS1A, AP1S2, AP3M2, API5, APOD, APOE, ARHGAP19, ARHGEF16, ARL1, ARMCX1, ARPC1B, ASAH1, ASPHD1, ATL1, ATOX1, ATP10B, ATP1A1, ATP6AP1, ATP6V0B, ATP6V0D1, ATP6V0E2, ATP6V1B2, ATP6V1C1, ATP6V1E1, AVPI1, BCAP31, BEST1, BEX1, BHLHE41, BIRC7, BMP8A, BMP8B, BRSK1, BUD23, C10orf90, C11orf58, C11orf96, C1orf115, C21orf91, C8orf33, CA14, CA8, CABLES1, CAPN3, CAPS, CBFB, CCDC106, CCNC, CD63, CDH1, CDK2, CDK5R1, CEACAM1, CGN, CHCHD4, CHCHD6, CHL1, CHN2, CHST6, CIAO1, CITED1, CKMT1B, CLCN7, CMTM8, COQ3, COXFA4L3, CPN1, CPVL, CRACD, CREB3L2, CRYAB, CRYZ, CSPG4, CST1, CTDSPL, CTHRC1, CTLA4, CTNNB1, CTSG, CTSH, CTSK, CX3CL1, CXADR, CXXC5, CYB5R2, CYP27A1, CYP2J2, CYP4V2, CYSTM1, CYTH3, DAAM2, DBNDD1, DCT, DDX28, DGCR6L, DHRS11, DHX33, DIP2C, DIPK1B, DLX5, DNAJC12, DUSP10, DUSP23, DYNC1I1, E2F2, EDEM1, EDNRB, EEIG1, EEIG2, EFR3B, EGR3, EIF4E3, ELOVL2, ENTHD1, EPB41L3, ERBB3, ERICH1, EXOSC10, F12, FABP5, FAHD2A, FAHD2B, FAM167B, FAXC, FBXO2, FBXO7, FCRLA, FGF13, FGFBP2, FOS, FYN, FZD9, GAB2, GALK2, GALM, GAPDHS, GHR, GJB1, GLDC, GLMP, GNPTAB, GOLGA7B, GPD1L, GPM6B, GPNMB, GPR137B, GPR143, GPR19, GRAMD4, GRB10, GRB14, GREB1, GSPT2, GSTO1, GYG2, GYPC, HES6, HEY1, HEY2, HMOX1, HPS4, HRK, HSPB2, IBTK, IDH3G, IDS, IFI6, IFIT2, IGFBP1, IGSF11, IGSF3, IGSF8, IL1RAP, IL27RA, ILKAP, IRF4, IRS2, IRX6, ISG20, ITPKB, JAZF1, KANK1, KAT2B, KAZN, KCNAB1, KCNN2, KHDRBS3, KIAA0930, KIAA2013, KLHL21, KLK6, KRT27, LAD1, LAMA1, LARGE1, LEF1, LGALS3, LRMDA, LRRC47, LRRC8B, LSAMP, LUM, LURAP1, LY96, LYST, LZTS1, MACROH2A2, MAD1L1, MAD2L1BP, MAD2L2, MAF, MAIP1, MAMLD1, MAN1C1, MAP6D1, MBP, MC1R, MCOLN2, MCOLN3, ME2, MERTK, MFGE8, MFN2, MICAL1, MITF, MLANA, MMACHC, MOAP1, MRAP2, MREG, MRPL44, MTOR, MYC, MYL10, NAV2, NCK2, NDN, NDUFAF4, NFKBIZ, NKIRAS1, NLGN1, NPAS1, NPTX2, NRP2, NRROS, NSG1, NT5DC1, NT5DC3, NUDT14, NUP210, NUP93, NUS1, OAF, OMG, OSTM1, OXNAD1, P2RX7, PACSIN2, PBK, PCBP4, PDGFRL, PDIA5, PECR, PELI2, PEPD, PEX10, PGAP6, PHACTR1, PI15, PICK1, PIM3, PITHD1, PLA1A, PLCG2, PLEKHA4, PLEKHG3, PLEKHH1, PLEKHM2, PLP1, PLPP7, PLSCR1, PMEL, PMP2, PNLIPRP3, PNMA3, POC1B, PODXL2, POLB, POLR3G, PPFIBP2, PPM1H, PRAME, PREP, PRKCB, PRKCZ, PROS1, PRR5, PSAP, PSEN2, PTCRA, PYCARD, QDPR, QPCT, QPRT, RAB17, RAB27A, RAB38, RAB9A, RADIL, RAP1GAP, RAPGEF5, RASSF2, RBPMS2, RENBP, RERE, RGS10, RGS12, RHOQ, RNASE1, RNF125, RNF144A, ROPN1, ROPN1B, RPL10, RPL39L, RPS6KA5, RRAGD, RTN4R, S100A1, S100A13, SAMM50, SBF1, SCRN1, SDCBP, SDF2L1, SDHB, SEC11C, SELENON, SEMA3B, SEMA6A, SEPTIN3, SEPTIN4, SERPINA3, SETDB2, SFT2D2, SGCD, SGK1, SH3TC1, SHC4, SHTN1, SIRPA, SLC11A2, SLC16A6, SLC24A5, SLC25A13, SLC27A3, SLC31A2, SLC35G2, SLC45A2, SLC67A1, SLC6A8, SLC7A5, SLC7A8, SMAP1, SMIM19, SMPDL3A, SNCA, SNX10, SORBS1, SORCS1, SORT1, SOX10, SPINK1, SPRR2D, SPRY1, SQSTM1, SRM, SSU72, ST3GAL6, ST6GAL1, ST8SIA1, STK32A, STRADB, STX7, STXBP2, TANGO2, TBC1D10A, TBC1D14, TBC1D16, TBC1D7, TCN1, TDRD3, TDRD7, TESC, TESK2, TGFBR3, TM4SF1, TMC6, TMEM144, TMEM163, TMEM51, TMOD2, TMT1B, TMTC1, TNFRSF14, TNFRSF19, TPD52, TPRG1L, TRAF3IP2, TRAK1, TRAK2, TRIM2, TRIM33, TRIM63, TST, TTYH2, TUBB4A, TYR, UBE2J1, UBE2N, UBL3, UCN2, UPP1, UQCC5, VAC14, VAMP3, VAT1, VGF, WBP2, WDFY1, WDR46, WDSUB1, WIPI1, ZDHHC1, ZDHHC11, ZFYVE16, ZNF280B, ZNF365, ZNF689, ZNF704
Column: 12964_2022_989_MOESM3_ESM.xlsx-spot_C_-_MaMel63a-Unnamed_1

Genes (897): AAGAB, AARSD1, ABCC5, ABCE1, ABHD10, ABHD8, ABITRAM, ABLIM1, ABRACL, ACACB, ACADM, ACO2, ACOT9, ACP1, ACP5, ACSF2, ACSL1, ACSL3, ACTR3B, ADAM23, ADCY1, ADHFE1, ADO, ADPGK, AFF3, AIFM1, AIFM2, AK3, AKAP7, ALDH18A1, ALDH1A1, ALDH1B1, ALDH3B2, ALG11, ALG3, AMD1, AMER1, ANAPC16, ANK2, ANKRD28, ANKRD54, ANKS1A, ANTXR1, ANXA7, AP1S2, AP2M1, AP3M1, APOD, APOE, APOLD1, APOO, APTX, ARAF, ARHGAP19, ARHGAP31, ARHGEF7, ARID3B, ARL13B, ARL5A, ARL9, ARMCX3, ARNT2, ARRDC4, ASCC1, ASF1B, ATAD3A, ATG12, ATG3, ATG4C, ATG5, ATOX1, ATP10B, ATP5MC3, ATP5MG, ATP5PB, ATP6V0A4, ATP6V1B2, ATP6V1E1, ATP7B, AUNIP, AURKAIP1, AVPI1, B4GALT4, BAAT, BCAS3, BCL2A1, BCL2L13, BDH1, BEST1, BHLHE41, BID, BIN3, BIRC7, BLM, BLTP3A, BMX, BNC2, BRCA1, BTF3L4, BTG3, C11orf96, C1QTNF1, C1orf115, C1orf174, C1orf54, C9orf85, CA8, CABLES1, CACHD1, CALML4, CAPN3, CBX6, CC2D1B, CCDC117, CCDC136, CCDC43, CCNC, CCND3, CCNQ, CCT4, CCT7, CD276, CD47, CDC23, CDC45, CDCA7, CDCA7L, CDK1, CDK2, CDKN2A, CDR2, CDV3, CEACAM1, CELSR2, CENPK, CENPU, CENPW, CEP55, CEP63, CERS6, CHCHD6, CHEK2, CHKA, CHN2, CHST10, CIAO1, CIB1, CILK1, CIP2A, CISD1, CKMT1B, CLCN7, CLDN1, CLDND1, CLK3, CLN6, CMTM8, CNOT9, COA1, COA3, COA5, COA7, COMMD4, COPG1, COPRS, COQ2, COX15, COX5A, COX7A2L, CPEB1, CPEB2, CPOX, CPVL, CREB5, CRKL, CRTC3, CRYAB, CRYZ, CSF2RA, CSNK1E, CSPG4, CSTB, CTHRC1, CTLA4, CTSH, CTSV, CX3CL1, CXADR, CXCL1, CXCL8, CXXC5, CYB5R2, CYCS, CYP27A1, CYP2R1, CYP4V2, CYSTM1, DAAM2, DAB2, DCT, DDIT4, DDX52, DFFA, DFFB, DHCR24, DHDH, DHRS11, DIPK1A, DIPK1B, DNAAF10, DNAJA4, DNAJB12, DNAJC12, DNAJC13, DNAJC15, DNAJC7, DNAJC9, DRG1, DYNC1I1, DZIP1L, EAF2, EBP, ECD, EDC3, EDNRB, EEPD1, EFL1, EGR1, EGR3, EIF1, EIF1AX, EIF4E3, EIF5A2, ELK1, ELOVL2, EML4, ENOPH1, ENPP4, ENPP5, ENTHD1, ENTPD1, EOLA1, EOLA2, EPB41L3, EPB41L5, EPHA3, ERBB3, ERI1, ETF1, ETFA, EWSR1, EYA1, FABP5, FAHD2A, FAM124B, FAM13B, FAM162A, FAM199X, FAM219B, FAM222B, FAM50B, FAM53C, FANCI, FARP1, FASTKD1, FASTKD2, FASTKD3, FBH1, FBXL13, FBXO22, FCRLA, FECH, FGD1, FGFBP2, FJX1, FOS, FOXO4, FRAT2, FTH1, FTSJ1, FUCA2, FUNDC1, GALM, GALNT12, GAPDHS, GCLC, GDF15, GDPD5, GFM1, GGCT, GHITM, GHR, GJB1, GK, GLA, GLIPR2, GLO1, GLUD1, GNB1, GPC4, GPD1L, GPM6B, GPNMB, GPR137B, GPR143, GPR180, GPR19, GRAMD4, GREB1, GSPT2, GSTA4, GTF2E1, GTF2F2, GTF3A, GYG1, GYG2, GYPC, H3-3B, HADH, HAT1, HDHD5, HEBP1, HES6, HEXA, HEY2, HEYL, HIBCH, HIC2, HK2, HLTF, HMOX1, HNMT, HNRNPDL, HNRNPH3, HOXA10, HOXD11, HPF1, HPS4, HRK, HROB, HS1BP3, HSPA14, HSPA9, HSPB2, HSPD1, HUWE1, ICMT, IDH3A, IDH3G, IDS, IFI27L1, IFRD1, IFT25, IFT27, IFT57, IGF1R, IGF2BP2, IGFBP1, IGFBP3, IGSF11, IGSF3, IL1R2, IL1RAP, INKA1, IPO8, IQCB1, IRS2, ISCA1, ISG20, ITGAX, ITGB3BP, ITK, ITPKB, ITPR1, JADE3, JAG1, JAK2, KAT2B, KCNAB1, KCNG3, KCNN2, KHDRBS3, KIAA0930, KIF11, KIF2C, KLHL22, KPNA1, KPNA3, KRTAP21-1, KRTAP21-2, KRTAP6-3, KYAT3, L1CAM, L3MBTL2, LAD1, LAMA1, LAMA5, LARGE1, LCLAT1, LCOR, LEF1, LGALS3, LHFPL6, LPL, LRCH2, LRGUK, LRIG1, LRMDA, LRPPRC, LRRC20, LRRC42, LRRC8B, LSAMP, LUM, LY96, LYL1, LYSMD4, LZTS1, MAD1L1, MAD2L2, MAF, MAFF, MAGED1, MAGOH, MAMDC2, MAP6D1, MAPKAP1, MARCHF3, MARCHF5, MARS2, MATN2, MBP, MBTPS2, MC1R, MCAT, MCEE, MCM3, MCOLN2, MCOLN3, MCTP1, MDH1, MED14, MEGF10, MERTK, METTL21A, MFAP3L, MID1IP1, MIEF1, MIER1, MINDY3, MIPEP, MITF, MIX23, MKKS, MKRN1, MKRN3, MLANA, MMUT, MNS1, MOAP1, MOCOS, MOCS1, MORF4L1, MOXD1, MPC1, MPDZ, MPHOSPH8, MPP2, MRPL20, MRPL22, MRPL3, MRPL37, MRPL46, MRPL50, MRPS10, MRPS11, MRPS16, MRPS31, MRPS5, MRRF, MSH2, MTAP, MTFP1, MTHFD2, MTIF2, MTPAP, MTRR, MTURN, MYC, NAA50, NASP, NAV2, NCAPG2, NDN, NDUFA6, NDUFAF4, NDUFB11, NELFCD, NEO1, NFIA, NFKBIZ, NGRN, NIPSNAP1, NLGN1, NOP56, NOX5, NPAS1, NRBF2, NRCAM, NRROS, NSG1, NSUN4, NT5C3A, NT5DC3, NUDT11, NUFIP2, NUP205, NUP210, NUP42, NUP50, NUP85, OAF, OBI1, OPHN1, OSBPL9, OSGIN1, OSTM1, OXCT1, PACSIN2, PANK2, PARL, PARP9, PARVB, PBDC1, PBK, PCGF2, PCMT1, PDCD10, PDE4B, PDE8A, PDGFRL, PDHA1, PDIA5, PDK3, PDK4, PDXP, PDZRN3, PER3, PES1, PGAM4, PGAP6, PGM1, PHACTR1, PHF13, PHF5A, PHGDH, PI15, PI4K2A, PI4KA, PIGA, PLA1A, PLEKHA4, PLEKHO2, PLGRKT, PLP1, PLPP3, PLS1, PLSCR1, PMEL, PMP2, PNMA8A, PNO1, PODXL2, POLA1, POLE3, POLG, POLQ, POLR1D, POLR1F, POLR3A, POLR3H, POPDC1, PPEF1, PPM1B, PPP1CB, PPP1R14C, PPP3CB, PRDX4, PREX1, PRMT2IP, PROS1, PRPS1, PRR5, PRRG1, PRXL2B, PSAP, PSIP1, PSMA2, PSMC3IP, PSMD10, PSME3, PTP4A1, PYCARD, QPCT, QPRT, RAB17, RAB1A, RAB2A, RAB32, RAB33B, RAB38, RAB6A, RAB7A, RAB9A, RABL2B, RAD23B, RADIL, RALB, RANBP1, RANGAP1, RAPGEF5, RASEF, RASGRF1, RASSF2, RBM15, RBM17, RBM38, RBPMS2, RBX1, RCCD1, RCHY1, RCL1, RCN3, RDM1, REEP2, RENBP, RFC3, RFC4, RGS10, RGS12, RHOQ, RIMKLA, RLBP1, RNASE1, RNASEH1, RNASEH2B, RNF125, RNF144A, RNF8, ROPN1, ROPN1B, RP2, RPL22, RPL27, RPL39L, RPP25L, RPS17, RPS6KA3, RRAGD, RTCB, RTN4IP1, RTN4R, RUNDC1, S100A1, SALL2, SAR1A, SAT1, SC5D, SCAMP2, SCAPER, SCCPDH, SCRN1, SDCBP, SEC13, SEC22A, SEC61B, SEMA5A, SEMA6A, SENP5, SEPTIN3, SERBP1, SERPINA1, SERPINA3, SERPINB2, SESTD1, SETDB2, SETMAR, SGK1, SHISA2, SHLD2, SHTN1, SIGMAR1, SIMC1, SIRPA, SKIC8, SKP1, SLAIN1, SLC11A2, SLC16A10, SLC16A6, SLC18A1, SLC19A3, SLC1A4, SLC22A23, SLC24A5, SLC25A17, SLC25A24, SLC25A25, SLC25A33, SLC25A43, SLC25A5, SLC27A3, SLC2A10, SLC2A3, SLC31A1, SLC35A2, SLC39A11, SLC45A2, SLC46A3, SLC47A1, SLC49A4, SLC7A2, SLC7A5, SLCO3A1, SMC4, SMS, SNAP29, SNCA, SNRPD3, SNX12, SNX25, SNX4, SORCS1, SORL1, SORT1, SOX10, SPG21, SPINK1, SPIRE1, SPRR2D, SPRY1, SPRYD7, SRPRB, SRPX, SRRD, SRSF12, SS18L1, SSR4, SSX1, SSX3, ST13, ST3GAL6, ST6GAL1, ST6GALNAC3, ST7, STAM, STARD5, STAT5A, STEAP1, STK39, STOML1, STX3, STX7, STXBP2, SUCLG1, SUPV3L1, SUV39H1, SUZ12, SWAP70, SYNGR2, TBC1D16, TBC1D2B, TBC1D7, TBXAS1, TCEAL8, TCEAL9, TCN1, TCTN3, TDRD3, TDRD7, TEFM, TENT5A, TESK2, TEX10, TEX2, TEX30, TFAM, TGDS, TGFBR3, TGFBRAP1, TICRR, TIMCC, TIMM21, TIMP1, TLNRD1, TM4SF1, TMC6, TMED3, TMEM126B, TMEM18, TMEM181, TMEM255A, TMEM45A, TMEM51, TMEM97, TMT1B, TNFAIP3, TNFRSF14, TNFRSF19, TNFSF13B, TOMM7, TOMM70, TOPBP1, TPD52, TPRG1L, TRABD, TRAK1, TRAK2, TRAPPC2, TRAPPC3, TRIM63, TRIP13, TRMT61B, TRNT1, TSPAN3, TSPAN7, TST, TTF2, TTL, TUBB4A, TXNDC12, TYR, TYRP1, TYW3, UAP1L1, UBA5, UBE2L3, UBL3, UFSP2, UPF3B, UPP1, UQCC5, UQCR10, USP1, USP13, USP33, USP9X, UTP11, UTP15, UXT, VANGL2, VAT1, VDAC2, VDAC3, VGF, VLDLR, VPS26A, VPS29, VPS33B, VPS8, VWA8, WASF3, WDR13, WDR33, WDR43, WDR77, WDSUB1, WIPI1, WLS, WWC1, WWOX, XBP1, XPO4, YBX3, YEATS2, YTHDF1, ZC2HC1C, ZC3H15, ZC3H8, ZDHHC11, ZFAND6, ZFYVE16, ZFYVE27, ZHX2, ZIC2, ZMYND19, ZNF106, ZNF207, ZNF280A, ZNF280B, ZNF365, ZNF503, ZNF518B, ZNF704, ZNF800, ZNF830, ZNHIT3
Column: 12964_2022_989_MOESM3_ESM.xlsx-spot_C_-_MaMel86b-Unnamed_1

Genes (280): ABCA8, ABHD17C, ACTL6A, ADAM17, ADGRL2, ADNP2, AFAP1L1, AGPAT1, ALDOC, AMMECR1, ANKRD39, ANP32A, ARHGAP25, ARHGAP32, ARIH1, ARMCX5, ARRB1, ARRDC2, ASB9, ATAD1, ATAD2, ATP11B, AUP1, AVL9, BAG2, BTAF1, BYSL, C15orf40, C1orf198, CCDC138, CCDC171, CCDC86, CCL20, CCNJL, CD200, CENPN, CEP19, CHORDC1, CIAO2A, CISD2, CLTA, CMSS1, CNOT7, COMMD2, COX7B, CPSF3, CSK, CSTF3, DACT3, DCN, DCUN1D1, DDIAS, DDX21, DDX50, DHRS2, DHX36, DIPK2A, DKC1, DNAJA1, DNAJB11, DSCC1, DVL3, DYNLT1, E2F6, EBF1, ECE2, ECHDC1, ECT2, EIF2B2, EIF2S3, EIF4A2, EIF4A3, EIF4EBP2, EPB41L2, ERCC3, ERCC6L, ETS1, EXOSC3, FAM133B, FANCE, FEN1, FEZ1, FOXRED1, FUBP1, FUT4, FXR1, FXYD3, FYTTD1, GABPB1, GASK1B, GLCE, GMCL1, GMPS, GPRASP3, GSK3B, GSTT1, GTPBP8, HDGFL3, HINT2, HK1, HMG20A, HMGB1, HPRT1, HSD17B10, HYAL1, IDE, IDH2, IFI35, IFT74, IGFBP2, IMP3, IREB2, KDM3B, KIFBP, KLHL29, KMT5B, KRT86, KTI12, L3HYPDH, LDHA, LDLRAD3, LGALSL, LITAF, LONRF2, LRRC1, LRRC58, LRRC59, LSG1, LSM5, LTV1, LYAR, LZIC, MAD2L1, MALSU1, MAN2C1, MCCC1, ME1, MEMO1, MID1, MILR1, MINPP1, MPI, MPLKIP, MPZ, MRPL30, MRPL33, MRPL47, MRPL48, MRPL49, MRPS17, MYO5A, NAB1, NDC1, NDUFB6, NFIB, NIFK, NKRF, NOC3L, NPTN, NRAS, NUP155, NUP43, OLFML2A, OSTC, PAK2, PCNP, PCTP, PEBP1, PELI1, PFDN6, PGCKA1, PHEX, PIP5K1B, PJA1, PLEKHB1, PLLP, PLSCR4, PNCK, POLR1E, POLR2D, POMP, PPAT, PPIA, PPIB, PPIH, PPP1R2, PPP2CB, PPP2R2A, PSMA4, PSMB1, PSMD12, PTPN9, PUDP, PUM3, RAB11FIP1, RAB8B, RABGGTB, RAD51C, RAMAC, RARA, RBBP7, RBMX2, RCN2, RGS17, RGS19, RIT1, RNF13, RNF38, RNF7, ROBO1, RP9, RPL21, RPL31, RPLP1, RPS12, RPS15A, RPS6, RPS7, RPUSD4, RRP12, SDHAF3, SELENOM, SENP2, SEPTIN6, SEPTIN7, SF3B6, SFT2D1, SIAH2, SIN3A, SIRAL1, SLC25A15, SLC30A5, SMC6, SMU1, SNAPC5, SNRNP27, SNRPF, SNRPG, SNUPN, ST3GAL1, STAG2, STARD7, STOML2, SULT1A2, SUMO2, SYAP1, TAF9B, TBCCD1, TET1, THOC2, TIMM10, TIMM23, TIMM8A, TIPIN, TLCD3A, TLE1, TLR1, TMEM177, TMEM41A, TNFAIP6, TOMM5, TOPORS, TPRKB, TRIB2, TRIB3, TRMT10C, TSR2, TXNDC9, TXNL1, UBE2Q2, UCHL1, UST, UTP18, WDR73, YAE1, YIPF6, ZCCHC7, ZNF26, ZNF35, ZWINT
Column: 12964_2022_989_MOESM3_ESM.xlsx-spot_D_-_MaMel86b-Unnamed_1

Genes (243): ABCA1, ACAA1, ADAM15, ADORA2B, AFAP1L2, AKAP19, AKR1A1, ALDH4A1, ANKRD33, ANXA3, ARMCX2, ASMTL, ATP13A2, ATP6V0A1, ATP6V1H, AUTS2, AZIN1, BAALC, BAIAP2L2, BEX2, BEX4, C19orf12, C2CD2, C3orf52, C8orf88, CADPS2, CALB2, CAPG, CAPRIN2, CARD16, CASP1, CCN3, CCNO, CDC16, CDH15, CERK, CHCHD10, CHCHD3, CHSY3, CIMIP2C, CLIP3, CMTM4, CNIH3, COMT, CPQ, CPXM2, CRTAP, CTSA, CTSB, CTSD, CTSL, CYB5A, CYBA, CYBRD1, CYGB, DDIT4L, DDX43, DHRS1, DNASE2B, DOCK10, DPP7, DRAXIN, DTNA, DYNC1LI2, ECHDC3, ECM1, EEF1A2, EFCAB14, EMILIN2, EMX2, ENO2, EPDR1, EPHX4, EVA1A, EVA1C, FAM178B, FBLN5, FBXL7, FBXO32, FCER1G, FHIP2A, FHOD3, FIG4, FSTL5, FYB1, FYCO1, GALE, GALNT14, GALNT18, GBA1, GCNT3, GEM, GFOD1, GLB1, GMPR, GNS, GPAT3, GPER1, GRN, GXYLT1, H2AJ, H2BC9, HERC5, HIP1R, HLA-F, HMGCL, HMGCS1, HPGD, HSPA12A, HSPA2, HTRA1, ID2, IDH1, IFIH1, IFNLR1, IFT122, IGFBP5, IGFLR1, ITPKA, ITPR3, ITPRIP, IVNS1ABP, KBTBD11, KCNH1, KCNIP3, KIF7, KLF13, LACTB2, LHX8, LPXN, LRP3, LRRC34, LRSAM1, LXN, MAOA, MAP3K6, MAPK4, MATK, MEF2D, MFAP2, MGMT, MGST3, MICA, MLPH, MT1F, MYO1D, N4BP2L2, NDE1, NEFL, NELL1, NOMO1, NPC1, NPC2, NPPC, NQO2, NRIP3, NSUN5, NUDT7, OAT, OGDHL, OLFM1, OLIG1, ONECUT2, P2RX6, P3H3, P4HTM, PCK2, PCOLCE2, PDCD6IP, PDE4DIP, PFKFB4, PGAP4, PIK3CD, PIK3R1, PKIB, PLA2G7, PLAAT3, PLEKHF1, PLEKHG4, PLPP4, PRUNE2, PRXL2A, PTPRE, PTPRU, RAB33A, RABAC1, RALGDS, RAMP1, RANBP10, RBM47, RGS20, RIMS2, RIPK4, RNASET2, RNLS, RPP25, RUNX3, SCD, SCUBE2, SDSL, SLC26A6, SLC2A8, SLC44A3, SMCO4, SMTN, SOX13, SPOCD1, SPRR2F, STAT1, STK26, STOM, STOX2, STX11, STX12, SVIL, SYNGR1, SYT11, TMBIM1, TMEM140, TMEM54, TMEM98, TNC, TOM1, TRIM47, TRPV2, TSEN2, TSHZ3, TSPAN10, TSPO, TUB, TYMP, UBR4, UGDH, UROD, VAMP1, VAMP8, VDR, VEPH1, WARS1, XPNPEP1, ZDHHC23, ZNF320, ZNF439
Column: 12964_2022_989_MOESM3_ESM.xlsx-spot_E_-_MaMel63a-Unnamed_1

Paper: PMC9700886 (part 2 of 2)
